Paper: PMC10249375
Source: Rummagene, which extracts columns of genes from supplementary tables. Genes are given as human symbols even where the study used another organism, and not in the table's order.

Column: v1.xml-TABLE_1-Gene
Genes (6): COL10A1, ACAN, RUNX2, COL2A1, MEF2C, PTH1R
